Source: Rummagene, which extracts columns of genes from supplementary tables. Genes are given as human symbols even where the study used another organism, and not in the table's order.

Genes (9): B3GNT5, SGMS1, B4GALNT1, A4GALT, B3GALT4, ST3GAL5, ST3GAL3, B4GALT6, UGCG
Column: ijms-20-03304.nxml--Hugo_Symbol
Caption: is acted upon by UGT8, galactosylceramide (GalCer) synthase (see Table 1, Table 2 and **Table 3**)  Golgi apparatus resident enzyme involved in the biosynthesis of complex sphingolipids. Note that sphingomyelin synthase SGMS2 resides in the plasma membraneSGMS1Osteoporosis with skeletal dysplasiaUGCGB4GALT6A4GALTB3GNT5ST3GAL5B4GALNT1B3GALT4ST3GAL3

Genes (8): CERS5, DEGS2, SPTLC2, CERS2, CERS3, SPTLC3, CERS6, CERS4
Column: ijms-20-03304.nxml--Enzyme

Paper: PMC6651136
